Paper: PMC12860655
Gene lists read by software from the paper's tables and supplementary files (Rummagene). Names were converted to human gene symbols, whatever the organism studied; row order is not kept.

Column: mmc1.docx-8-Cytokine
Genes (5): IL10, CRP, IL6, TNF, BDNF
